Gene lists read by software from the paper's tables and supplementary files (Rummagene). Names were converted to human gene symbols, whatever the organism studied; row order is not kept.

Genes (1355): AAMDC, AARS2, ABCA2, ABCB6, ABCB9, ABCC10, ABCC2, ABCC5, ABCD3, ABO, ACAD9, ACAP1, ACD, ACE, ACP1, ACP2, ACTA2, ACTN3, ACTR1B, ACVR2A, ADAM10, ADAMTS14, ADAMTS15, ADCY3, ADCY7, ADCY9, ADO, ADORA2B, ADRB2, ADSL, ADSS2, AHI1, AIDA, AIM2, AIMP1, AIP, AKAP10, AKIP1, AKR1A1, AKTIP, ALDH2, ALDH8A1, ALOX15, ALPK3, ANAPC4, ANKFY1, ANKRD33B, ANKRD36, ANKRD55, ANKRD9, ANKS6, AP3S2, AP4M1, APEH, APH1A, APOBEC2, APOBEC3G, APOBEC3H, APOLD1, AQP11, ARFGAP1, ARFIP1, ARFRP1, ARG1, ARHGAP39, ARHGAP45, ARHGEF12, ARID5A, ARIH2, ARK2N, ARL15, ARL6IP4, ARMC3, ARMC5, ARPC1B, ARRB2, ARSA, ARVCF, AS3MT, ASB16, ASB2, ATF1, ATF7, ATG4B, ATP11B, ATP2A1, ATP5F1D, ATP5MK, ATP6V0D1, ATXN1, ATXN2, ATXN2L, ATXN7, ATXN7L2, AVIL, AXIN1, AXL, B3GNT9, B4GALT1, BANF1, BAZ2B, BCKDK, BCL2L11, BCL7A, BEGAIN, BEND3, BEND7, BHLHA9, BICC1, BIN3, BIRC6, BLK, BLTP3A, BLVRB, BMAL1, BMP2K, BMPR2, BNC2, BNIPL, BOLA2B, BPHL, BRD3, BRD7, BRF1, BRK1, BSN, BTBD6, BZW2, C11orf58, C11orf65, C14orf119, C16orf86, C1QTNF4, C1orf105, C1orf226, C3AR1, C3orf62, C4BPA, C5orf34, C5orf47, C6orf62, C8orf58, C9orf43, CA3, CACNA2D2, CACUL1, CADM2, CADM4, CAMK1D, CAMKK2, CAPZB, CARD11, CARD9, CARNS1, CASP8, CASP9, CASTOR2, CATSPER1, CATSPERG, CBL, CBLB, CBX1, CBX3, CC2D2A, CCDC116, CCDC117, CCDC12, CCDC125, CCDC51, CCDC85B, CCDC88B, CCL20, CCL3, CCNA1, CCND3, CCNE2, CCNL1, CCR1, CCR6, CCS, CD151, CD164, CD244, CD247, CD37, CD5, CD6, CD68, CD82, CDC16, CDC42, CDH24, CDK11B, CDKN2A, CDKN2D, CDYL2, CELSR3, CENPN, CEP170, CEP19, CEP43, CERKL, CETP, CFAP68, CFDP1, CFL1, CHAF1A, CHD9, CHEK2, CHGA, CHORDC1, CHP1, CHRNB1, CHST12, CHSY1, CHTOP, CIMAP1B, CISD2, CISH, CKB, CLCNKB, CLDND2, CLEC18C, CLIC4, CLIP3, CLK4, CLN3, CLNS1A, CLTB, CMC1, CMKLR1, CNIH4, CNOT9, CNPY4, CNR2, CNRIP1, COG8, COL4A1, COMMD7, COPS3, COQ5, COQ8A, COQ8B, CORO1A, CORO6, COX5A, CPEB4, CRACR2B, CRAT, CREB5, CRELD2, CRIP3, CRTC3, CRY2, CSDC2, CSF3R, CSK, CSNK1G2, CST6, CSTPP1, CTDP1, CTNNBIP1, CTRL, CTSD, CTSK, CUL2, CUL4A, CWF19L2, CXCR1, CXCR2, CXXC5, CYB561D1, CYP17A1, CYP27A1, DAGLB, DAP3, DARS1, DCAF16, DCAKD, DCDC1, DCLRE1B, DDB2, DDX6, DEF6, DENND1B, DENND4B, DES, DEXI, DFFB, DGCR6, DGLUCY, DHDDS, DHRS11, DIP2B, DKKL1, DNAAF10, DNAAF3, DNAJA4, DNAJB4, DNAJC1, DNASE2, DNER, DNM1L, DNM3, DNMT3A, DNMT3B, DOCK10, DOCK3, DOCK6, DOCK7, DOCK8, DOK6, DPEP1, DPEP3, DPP8, DPYSL4, DRAM2, DRC5, DSTN, DSTYK, DTYMK, DUSP14, E2F4, EDEM2, EDN3, EEF1AKMT2, EEF1AKMT3, EEF1G, EFCAB5, EFEMP2, EFNA3, EGF, EHBP1L1, EHD3, EIF2AK4, EIF3C, EIF3CL, EIF3L, EIF4A3, EIF5, ELF1, ELL, ELMO3, ELMOD3, ELOVL1, ELOVL7, EMG1, EML3, ENDOD1, ENDOG, ENO1, ENSA, EPB41L2, EPHA1, EPO, EPS15L1, ERAP2, ERCC6, ESR2, ESRP2, EVI2A, EVI5, EXOC3, EXOC3L2, EXOC8, EXOSC10, FADS1, FADS2, FAHD2A, FAM131C, FAM162A, FAM167A, FAM187B, FAM219B, FAM228B, FAM43A, FANCD2, FARP1, FARSA, FAS, FASTKD5, FBF1, FBN1, FBRSL1, FBXL20, FBXO21, FCER1G, FCGR2B, FCGR2C, FCGRT, FCRL1, FCRL3, FDPS, FDXACB1, FEM1B, FERMT3, FES, FGF17, FGFR1, FHDC1, FHIP1A, FITM2, FKBP15, FLG, FMNL3, FNBP4, FOSL2, FOXE3, FOXJ2, FPGS, FRS3, FUCA1, FUT6, FUT7, FUT8, FXYD1, FXYD5, FXYD7, GABRD, GAL3ST2, GAL3ST4, GAS2L1, GATAD2A, GCC2, GCNT2, GDF11, GDPD3, GET1, GFI1, GFOD2, GGCX, GGNBP2, GGPS1, GGT7, GIMAP7, GINS2, GIT2, GJA4, GJB3, GJB4, GJB5, GLCCI1, GLG1, GLT8D1, GLYCTK, GMIP, GMPPB, GNL3, GPATCH8, GPBAR1, GPBP1L1, GPC2, GPNMB, GPR25, GPR27, GPR35, GPR85, GPR88, GPX1, GPX4, GRAP, GRINA, GRM2, GRPEL2, GRTP1, GSDMB, GSK3B, GSTA1, GTF2I, GTF2IRD2, GTF2IRD2B, GYPE, H2AZ2, H3-3B, HABP4, HAT1, HAX1, HBG2, HBZ, HDAC3, HEATR3, HEATR4, HELLS, HEMK1, HERC1, HHEX, HIP1, HIPK2, HIVEP3, HKDC1, HMBS, HMGN1, HOMER3, HORMAD1, HOXA1, HOXA2, HOXA9, HROB, HSD17B12, HSD17B13, HSD3B7, HSF2, HSF2BP, HSPA12A, HSPA4, HSPB9, HSPE1, HTT, HYAL1, HYI, IBA57, ICAM5, ID3, IER2, IER5, IFITM1, IFITM2, IFITM3, IFNGR2, IFRD2, IKZF3, IKZF4, IL12RB1, IL27, IL2RA, IL33R, IL4R, IL6ST, IMP3, INHBB, INKA1, INPP5D, INPP5E, INVS, IP6K1, IP6K2, IPCEF1, IPMK, IQCN, IQGAP1, IQGAP2, IRAK1BP1, IRF1, IRF4, ISCA2, ITGA4, ITGA9, ITGB3, ITIH3, ITIH4, ITLN1, ITPKB, ITSN1, JAZF1, JMJD7, KALRN, KANK2, KAT8, KBTBD2, KCNH2, KCNJ11, KCNMA1, KCNN4, KCTD10, KCTD11, KCTD13, KCTD2, KDELR2, KDM6B, KHNYN, KIAA0930, KIF1B, KLF12, KLHDC8B, KLHL25, KLHL27, KLHL42, KLHL8, KLRC1, KLRC3, KLRK1, KPNA7, KRI1, KRT6A, KRTAP29-1, KRTAP4-12, KRTAP4-3, KRTAP4-4, KRTAP4-5, KRTAP4-6, KRTAP9-1, KRTCAP2, KYAT1, L3MBTL2, L3MBTL3, LAMB2, LAMB3, LAPTM5, LBH, LCA5L, LCLAT1, LCN2, LCORL, LDHD, LDLRAP1, LGALS3, LHFPL2, LIMA1, LIME1, LIN54, LIPA, LMAN2, LMF2, LNPEP, LPAR1, LPAR2, LPCAT3, LPIN3, LPL, LRCH1, LRIG1, LRRC24, LRRC25, LRRC43, LRRC47, LRRIQ4, LRWD1, LSM4, LSP1, LTBP3, LTBP4, LTBR, LTO1, LY9, LYPD5, LYRM2, LYST, LYZ, MACF1, MACIR, MAD1L1, MADD, MAFF, MAK16, MALSU1, MAMSTR, MANBA, MAP1LC3A, MAP2K1, MAP3K11, MAP3K3, MAP3K5, MAP3K8, MAP4, MAP6D1, MAPK13, MAPK3, MAPKAP1, MAPKAPK3, MAPKBP1, MARK3, MARS2, MAST2, MAST3, MAT2A, MATN1, MBLAC1, MC1R, MCF2L, MCL1, MCM3AP, MCM7, MDM4, MED19, MED23, MED24, MED8, MEPCE, MERTK, MFHAS1, MFSD6, MINDY2, MINK1, MLF1, MLLT11, MLX, MMACHC, MMEL1, MMP23B, MOSPD3, MPHOSPH9, MPI, MPL, MPV17L2, MRPL20, MRPL23, MRPL4, MRPS26, MRPS31, MS4A4A, MS4A6A, MSL1, MSMB, MSRA, MTCH2, MTIF3, MTMR3, MTNAP1, MTOR, MTX1, MUC1, MUSTN1, MUTYH, MVK, MVP, MYBL2, MYBPC3, MYCL, MYL5, MYO16, MYO1D, MYO1F, MYO9B, N4BP1, NAA60, NACC1, NAE1, NAGLU, NANP, NASP, NAT9, NBEAL2, NCF1, NCOA4, NCOA7, NCOR1, NDFIP1, NDOR1, NDUFAF3, NECAP1, NEGR1, NEK3, NEK6, NENF, NF2, NFATC3, NFE2, NFE2L3, NFIL3, NFKB1, NFKBIE, NHERF2, NIBAN2, NICN1, NIN, NKD2, NKX2-3, NLRC3, NLRC5, NNT, NOXRED1, NPC2, NPEPPS, NPIPB6, NPIPB7, NPIPB9, NPPA, NR2E3, NRBF2, NRN1, NSD1, NSF, NSMCE1, NT5C2, NTAN1, NTHL1, NTN5, NUCKS1, NUDT14, NUDT5, NUP160, NUP42, OASL, OBSCN, OCIAD1, OCLN, OIP5, OLIG1, OPRD1, OPRL1, OR10AD1, OR2T33, OR2T8, ORMDL3, OSER1, P4HTM, PABPC4, PABPN1L, PACC1, PACS2, PACSIN2, PADI6, PALM2AKAP2, PAPLN, PARD6A, PARK7, PARP10, PCED1A, PCGF2, PCOLCE, PDGFC, PDIA5, PELP1, PEMT, PEX12, PFKFB2, PFKM, PHC2, PHETA1, PHETA2, PHF13, PHF19, PHF23, PHIP, PHKG2, PHLPP1, PHOSPHO1, PHOSPHO2, PIGC, PIGV, PIGW, PIGX, PIK3R1, PIK3R3, PILRB, PIM3, PIP4K2C, PITPNC1, PITPNM2, PJVK, PKIA, PKN3, PLAC8, PLCL1, PLCL2, PLEKHA1, PLEKHA4, PLEKHJ1, PM20D1, PMF1, PMP22, PNKD, PNRC1, POFUT3, POFUT4, POLA2, POLI, POLR2E, POLR2J, POLR2J3, POM121C, POR, POU6F1, PPARG, PPFIA3, PPFIA4, PPIF, PPIL6, PPL, PPM1M, PPP1R14B, PPP1R1B, PPP2R3C, PPP5C, PPP6R1, PRAM1, PRC1, PRDX5, PRELID1, PREX1, PRKAG3, PRKAR1B, PRKAR2A, PRKCB, PRKCZ, PRKD3, PRMT2, PROCR, PROSER2, PRR13, PRSS33, PRSS36, PRSS53, PRUNE1, PRXL2B, PSEN2, PSMA8, PSMB10, PSMB11, PSMB5, PSMC3IP, PSMC5, PSMD3, PSMD9, PSRC1, PTPA, PTPN1, PTPN21, PTPRA, PTPRJ, PUS10, PVALB, PVRIG, PXK, QPRT, QRICH1, QTMAN, R3HDM4, RAB15, RAB24, RAB2A, RAB8A, RABEP1, RABEP2, RABIF, RAD9B, RAI1, RALB, RALGAPA1, RAMP3, RAP1GAP, RAP2A, RAPSN, RASA2, RASA3, RASGEF1A, RBBP5, RBL1, RBL2, RBM15B, RBM6, RCC1L, RCCD1, RCN1, RCN3, REEP5, RERE, RFT1, RFTN2, RGS1, RGS14, RHCE, RHD, RHOC, RILPL2, RIPOR1, RMI1, RNASEH2C, RNASET2, RNF123, RNF145, RNF181, RNF182, RNF40, RNFT1, ROGDI, RPL23A, RPL8, RPN1, RPP14, RPS23, RPS26, RPS6, RPS6KA2, RPS6KB1, RPS6KB2, RRAGD, RRAS2, RRBP1, RREB1, RRN3, RRP1B, RSRC1, RSRC2, RSU1, RTN4R, RUMY2, RUNX2, RUNX3, RWDD3, S100A1, S100A12, S100A13, S100A8, S100A9, S100B, S1PR2, S1PR3, S1PR4, SACK1F, SAE1, SCAMP1, SCAMP2, SCGB1C1, SCNM1, SCO2, SCRN2, SDCCAG8, SEC14L5, SEMA4A, SENP3, SENP7, SERINC1, SERPINC1, SERPING1, SETD1A, SF3B1, SF3B3, SGCB, SGIP1, SH2B3, SH2D3C, SH3PXD2A, SH3YL1, SHC1, SHISA5, SIK2, SIPA1, SIPA1L1, SIRT4, SKAP2, SKIL, SLC11A1, SLC12A4, SLC12A7, SLC13A4, SLC22A4, SLC22A5, SLC24A3, SLC25A24, SLC25A29, SLC25A37, SLC26A6, SLC27A5, SLC2A9, SLC31A2, SLC35B4, SLC35E2B, SLC35G2, SLC36A1, SLC39A13, SLC39A9, SLC3A1, SLC40A1, SLC41A1, SLC45A4, SLC48A1, SLC49A3, SLC4A1, SLC4A1AP, SLC5A10, SLC5A11, SLC6A16, SLC7A6OS, SLC7A8, SLIT1, SLX1B, SMAD4, SMARCD2, SMDT1, SMG9, SMIM1, SMIM19, SMIM22, SMIM8, SMOX, SMPD2, SMPD3, SMPDL3B, SNAPC4, SNAPIN, SNCA, SNUPN, SOX15, SP1, SPACA3, SPACDR, SPAG7, SPATA2L, SPATA32, SPATA33, SPATC1, SPATS2L, SPCS1, SPDYE2, SPDYE6, SPHK1, SPHK2, SPMIP3, SPOUT1, SPPL2A, SPRED2, SPRR2G, SPRTN, SRP9, SRPK1, SRR, SRSF3, SSBP2, SSH3, ST3GAL4, ST7L, STAG3, STARD3, STEAP1B, STIM1, STK11, STMN3, STN1, STON2, STRN, STX7, STXBP1, SUFU, SULT1A1, SULT1A2, SULT1A4, SUOX, SUPT4H1, SUPT7L, SUPV3L1, SYK, SYMPK, SYNGR1, SYNRG, SYPL2, SYT11, SYT5, SZT2, TADA2A, TAF6, TAF8, TAGLN2, TAL1, TARBP2, TBC1D10C, TBC1D12, TBC1D13, TBC1D22B, TBCK, TBL3, TBX6, TC2N, TCF7L2, TCHP, TCTA, TEAD2, TEAD3, TEF, TENT4B, TESK2, TEX264, TFR2, TGM3, TGOLN2, THBS3, THSD1, TLCD1, TLR1, TM4SF19, TMBIM6, TMED1, TMED8, TMEM106C, TMEM125, TMEM127, TMEM170A, TMEM170B, TMEM171, TMEM200A, TMEM258, TMEM259, TMEM50A, TMEM69, TMEM72, TMEM81, TMEM89, TMEM98, TMIGD1, TMT1A, TNFRSF10A, TNFRSF10C, TNFRSF14, TNFRSF1A, TNFSF12, TNFSF12-TNFSF13, TNFSF13, TNFSF14, TNFSF15, TNFSF18, TNNC1, TNNI2, TNNI3, TNNT1, TNNT3, TNPO1, TNS1, TOE1, TOM1, TOMM6, TOP6BL, TP53, TP53INP1, TP53INP2, TPM2, TRAF3, TREML2, TRERF1, TREX1, TRIM24, TRIM46, TRIM49D1, TRIM64B, TRIM8, TRIP12, TRIP6, TRNP1, TRPV4, TRUB2, TSFM, TSGA10IP, TSHZ2, TSPAN31, TSPAN9, TSPO, TSSK6, TTC34, TTLL4, TUBB2A, TUBB2B, TUFM, TYK2, TYMP, UBA7, UBASH3A, UBE2E3, UBE2L3, UBE2O, UBE2R2, UBL7, UBN1, UBOX5, UBTF, UBXN7, UGT2B15, UGT2B17, UGT8, ULK4, UNC119B, UNC13D, UNC5C, UNK, UPK3BL1, USF1, USP3, USP34, USP38, USP49, USP6, VAMP8, VCAM1, VCF1, VIL1, VIRMA, VIT, VKORC1, VKORC1L1, VLDLR, VPS29, VSIG8, WAC, WDR19, WDR45B, WDR6, WDR73, WDR83, WEE1, WHAMM, WNT3, WNT6, WWP1, XBP1, XPO1, XPO6, YEATS2, YEATS4, YJEFN3, YPEL3, YWHAB, YWHAZ, YY1AP1, ZBTB25, ZBTB38, ZBTB4, ZC2HC1A, ZCCHC7, ZCWPW1, ZDHHC1, ZDHHC18, ZDHHC5, ZDHHC6, ZDHHC8, ZFP1, ZFP36L1, ZFP90, ZFTRAF1, ZGLP1, ZMIZ2, ZNF132, ZNF142, ZNF169, ZNF211, ZNF282, ZNF300, ZNF318, ZNF354A, ZNF367, ZNF398, ZNF404, ZNF414, ZNF446, ZNF584, ZNF585B, ZNF646, ZNF652, ZNF655, ZNF664, ZNF668, ZNF678, ZNF683, ZNF746, ZNF76, ZNF768, ZNF777, ZNF783, ZNF786, ZNF791, ZNHIT3, ZNRF3, ZPBP2, ZSCAN25, ZSWIM4, ZSWIM7, ZYX, ZZEF1
Column: 13059_2021_2334_MOESM3_ESM.xlsx-eQTL_DGN-Unnamed_3
Caption: set of 72 well-powered GWAS, including 14 for autoimmune diseases (11 unique disease types), **3**  Additional file 3 A table for all colocalization results

Genes (887): ABCA2, ABCB9, ABCC2, ABCC5, ABCD3, ABHD11, ABO, ACE, ACIN1, ACO2, ACP2, ACSS1, ACTA2, ACVR2A, ADCY3, ADCY7, ADCY9, ADK, ADORA2B, ADSS2, AFF4, AGAP3, AHI1, AKIP1, AKTIP, ALDH8A1, ALDOC, AMT, ANAPC4, ANKDD1B, ANKRD13A, ANKRD33B, ANKRD55, ANKS6, ANP32B, APOBEC3G, APOBEC3H, APOBR, APRT, ARAP2, ARFIP1, ARFRP1, ARHGAP15, ARIH2, ARL11, ARL14EP, ARNT, ARPC2, ARPIN-AP3S2, ARRB2, AS3MT, ASF1A, ATG10, ATG14, ATG7, ATM, ATP11B, ATP8B3, B4GALT1, BAG5, BANF1, BCL2L13, BCL7A, BCL7B, BEGAIN, BEND4, BIN1, BLK, BLTP3A, BMP2K, BNC2, BRD7, BRF1, BTBD1, C11orf65, C15orf40, C1QTNF4, C3AR1, C3orf22, C4BPA, C8orf58, CADM2, CALCOCO2, CALHM2, CAMK1D, CAMK2G, CAPN10, CAPZA2, CARD9, CASP8, CASP9, CATSPERB, CBL, CBLN3, CCDC125, CCDC18, CCDC88B, CCDC92, CCL20, CCNT2, CCR6, CCS, CD151, CD164, CD244, CD2AP, CD37, CD46, CD52, CDA, CDAN1, CDC14A, CDC16, CDC25B, CDC37, CDCA2, CDK10, CDK13, CDK2AP1, CELA1, CENPW, CEP120, CEP170, CEP68, CEP85, CEP85L, CEPT1, CERKL, CERS5, CFDP1, CFL1, CHAF1A, CHDH, CHFR, CHI3L2, CHMP1A, CHST6, CHSY1, CHTOP, CISD1, CLEC18A, CLIC4, CLIP3, CLNK, CLNS1A, CLPTM1L, CMC1, CMKLR1, CNIH4, CNOT9, CNPPD1, CNR2, CNTRL, COPS3, COQ5, COX11, COX14, CPNE1, CRAT, CRB2, CRBN, CRIP3, CRTC3, CRY2, CTDSP1, CTSF, CTSK, CYFIP2, CYLD, CYP27A1, D2HGDH, DAGLB, DAP, DCAF16, DCAKD, DCLRE1B, DDB2, DDX17, DENND4B, DES, DEXI, DHDDS, DHRS11, DIMT1, DIP2A, DISP1, DMWD, DNAJA4, DNASE2, DNMT3B, DOCK10, DOCK3, DOCK8, DOK6, DPYSL4, DR1, DRAM2, DSTN, DUS2, DUSP14, DYNC1I2, ECHDC2, EDEM3, EDN3, EEF1AKMT2, EEF1AKMT3, EEF1G, EFCAB5, EIF1AD, EIF2AK4, EIF4A3, EIF4G3, ELP5, EML3, ENDOG, ENG, ENO1, ENPP2, ENTR1, ENTREP3, EPB41L2, ERAP1, ERAP2, ESR2, EVI2A, EXOC3, EXOG, EXOSC10, EXOSC6, F2R, FAAP24, FADS1, FADS2, FADS3, FAM120A, FAM167A, FAM241A, FAM43A, FARP1, FAS, FBXO34, FBXW7, FCRL1, FCRL2, FCRL3, FDFT1, FES, FGD2, FGFR1, FHIP1A, FHL3, FIGNL1, FLCN, FLG, FOLR3, FOSL1, FRAT1, FRAT2, FUCA1, FUT7, FXYD5, FXYD7, GAD1, GADD45G, GALNT10, GALNT2, GAS6, GATAD2A, GATC, GATM, GBA1, GCAT, GCC2, GCDH, GCNT2, GDI2, GET1, GFI1B, GGCX, GGNBP2, GGT7, GIMAP6, GINS2, GIT1, GLT8D1, GLYCTK, GMIP, GMPPB, GNA12, GNAS, GOLGA6L4, GOLPH3L, GOSR1, GP1BA, GPBP1L1, GPN1, GPN3, GPR18, GPR183, GPR27, GPR35, GPT, GPX4, GSDMA, GSDMB, GSTM1, GSTM2, GSTM5, GTF2IRD2, H1-0, H2AZ2, HAGH, HCLS1, HEATR3, HEATR6, HELB, HELLS, HHEX, HIBADH, HIP1, HIVEP3, HKDC1, HMBS, HMGCL, HMGN1, HNRNPUL1, HORMAD1, HOXB1, HROB, HSD17B12, HSF2, HSP90B1, HSPA12A, HSPA4, HSPE1, ICA1L, ICAM5, ICOSLG, IER5, IFITM2, IFITM3, IFNGR2, IKZF1, IKZF4, IL18R1, IL18RAP, IL23R, IL33R, IL4R, IL6ST, ILDR1, IMP3, INO80E, INPP4B, INPP5B, INPP5E, INSR, INTS1, INTS5, IP6K2, IQCN, IQGAP1, IQGAP2, IRF5, IRF6, IRGM, ISCA2, IST1, ISYNA1, ITGA4, ITGA9, ITGAL, ITIH3, ITIH4, ITPKB, ITPRIPL1, IVNS1ABP, JAG2, JAK1, JAML, JAZF1, KALRN, KANSL1, KAT5, KAT8, KBTBD2, KCNH4, KCNMA1, KCNN4, KCTD11, KDELR2, KHNYN, KIAA0930, KIF1B, KLC1, KLF12, KLHL42, KLRC1, KLRC3, KLRC4, KLRC4-KLRK1, KLRK1, KRI1, KSR1, L3MBTL3, LACTB, LATS2, LCA5L, LCLAT1, LDLRAP1, LGALS16, LGALS9B, LGSN, LIMA1, LIME1, LIMK2, LIPA, LPAR1, LPAR2, LPL, LRFN4, LRRC14, LRRC37A, LRRC43, LRRFIP2, LRRN2, LSP1, LSR, LSS, LTBP3, LTBP4, LY75, LY9, LYRM4, LYRM7, LYZ, MACF1, MACIR, MAN1B1, MAN2C1, MANBA, MAP2K1, MAP3K10, MAP3K11, MAP3K5, MAP4, MAPDA, MAPK3, MAPK8IP1, MAPKAPK3, MARK3, MAST3, MC1R, MCM3AP, MED13L, MED24, MED8, MEGF9, MEI1, MFHAS1, MFSD6, MGAT5, MICAL1, MLLT11, MLX, MMAB, MMEL1, MOSPD3, MPHOSPH9, MPI, MPRIP, MPZL3, MRPL38, MRPS6, MS4A4A, MSL1, MTMR3, MTNAP1, MTOR, MTUS2, MXD3, MYBL2, MYBPC3, MYO16, MYO1D, MYRF, MYRFL, NAA25, NAA60, NAALAD2, NACA, NAGA, NBEAL2, NBR1, NCAPH2, NCF1, NCF4, NCOA4, NCOA7, NDFIP1, NDUFA11, NECAP1, NEK6, NEXN, NFE2L2, NFIL3, NFKB1, NHERF1, NIBAN2, NINJ2, NINL, NKD1, NLRP6, NPAS4, NPAT, NPC1, NPC2, NPIPA2, NR1H3, NRN1, NSF, NT5C2, NT5DC2, NTN5, NUCB2, NUDT14, NUP160, OLA1, OPRL1, ORMDL3, OSER1, PABPC1L, PADI4, PADI6, PAK2, PAM, PARG, PARP10, PARS2, PAX8, PBRM1, PCDHGB6, PCNT, PDE4A, PDGFC, PEAK1, PFKFB2, PFKP, PGGHG, PGP, PHETA2, PHF19, PHGDH, PIK3AP1, PIK3CD, PILRA, PILRB, PIM1, PIM3, PIP5K1A, PKD2L1, PKIA, PKN3, PLA2G6, PLCL1, PLCL2, PLD1, PLEC, PLEK, PLEKHA1, PLEKHA5, PM20D1, PMS2, PNKD, PNMT, POFUT3, POLB, POLD2, POLI, POLR1F, POU6F1, PPARG, PPFIA4, PPIA, PPIF, PPIP5K2, PPM1M, PPP1CB, PPP1R16A, PPP1R3B, PPP2R3C, PPP2R5A, PPP5C, PRELID1, PREX1, PRKCB, PRMT2, PRMT6, PROB1, PROCA1, PROK2, PRORP, PRSS33, PRXL2A, PRXL2B, PSMB11, PSMD3, PSRC1, PTGER4, PTK2B, PTPA, PTPN1, PTPRA, PTPRJ, PURB, PVRIG, PXK, RAB23, RAB24, RAB5B, RAB5C, RABEP1, RAD50, RAD54L2, RALGAPA1, RAP1GAP2, RAP2A, RAPSN, RASGRP1, RBBP5, RBIS, RBL2, RBM6, RBMS1, RBMS2, RCCD1, RERE, RETREG2, RETSAT, RGS19, RHD, RHOC, RIC8A, RIF1, RIMKLB, RIT1, RMC1, RMDN1, RMI2, RNASEH2C, RNASET2, RNF145, RNF212, RNF40, RPA2, RPL8, RPS26, RRN3, RTEL1, RYBP, SAT2, SCAMP2, SCAMP3, SDCCAG8, SEMA4A, SESN3, SETBP1, SETD2, SF3B1, SGCB, SH2D3C, SH3BGRL3, SH3YL1, SHISA5, SIDT2, SIGLEC5, SIRT1, SKAP1, SLC12A7, SLC13A4, SLC22A16, SLC22A5, SLC25A12, SLC25A24, SLC2A1, SLC35B4, SLC36A1, SLC41A1, SLC45A4, SLC4A1AP, SLC4A7, SLC5A11, SLC5A3, SLC7A5, SLC7A6OS, SMARCE1, SMDT1, SMG9, SMIM8, SMPD2, SMPDL3B, SNRPC, SNX2, SNX20, SNX32, SOX8, SP4, SPAG7, SPATA2L, SPATC1, SPCS1, SPIRE2, SPPL2A, SPTBN1, SRC, SRP14, SSBP4, SSH2, ST3GAL6, STAG3, STARD3, STAU1, STIMATE, STIMATE-MUSTN1, STK11, STK24, STMN3, STMP1, STON2, STX4, SULT1A1, SULT1A2, SUOX, SUPT4H1, SWT1, SYK, SYNGR1, SYNM, SYNRG, SYPL2, SZT2, TADA2A, TAF11, TAGLN, TBC1D12, TBCA, TBCK, TBKBP1, TBX6, TC2N, TEAD2, TENT4B, TESK2, TET3, TGFB1, TGOLN2, THBS3, THEMIS2, TLE4, TLR6, TM9SF3, TMC6, TMED8, TMEM106A, TMEM116, TMEM120A, TMEM127, TMEM170B, TMEM258, TMEM273, TMEM50A, TMEM81, TMOD3, TNC, TNFRSF14, TNFSF12, TNFSF12-TNFSF13, TNFSF13B, TNFSF15, TNFSF18, TNNI2, TNNT1, TNNT3, TOMM22, TOP3B, TP53I11, TP53INP1, TP53INP2, TPM1, TPM2, TRAF1, TRAF3, TRAP1, TREX1, TRIM14, TRIM24, TRIM37, TRIM65, TRIM66, TRIOBP, TRPT1, TSLP, TSNARE1, TSTD1, TTC12, TTC16, TTC19, TTC28, TTC34, TTN, TUBB2A, TUFM, TYMP, UBA7, UBASH3A, UBASH3B, UBE2D3, UBE2Z, UBXN11, ULK3, ULK4, UNC119B, UPB1, UPF3A, USE1, USF1, USP24, USP30, USP36, USP49, VAT1, VCF1, VPS11, VPS16, VSTM4, WBP2, WDR45B, WDR5B, WDR6, WNT3, WNT6, XBP1, XRCC3, XYLB, YBEY, YEATS4, YJEFN3, YME1L1, YPEL1, YPEL3, YPEL4, YTHDC2, YWHAB, YWHAZ, ZBTB24, ZBTB25, ZBTB38, ZC2HC1A, ZC3HAV1, ZCCHC7, ZDHHC18, ZDHHC8, ZFAND2A, ZFP90, ZGLP1, ZMIZ1, ZNF132, ZNF169, ZNF211, ZNF316, ZNF318, ZNF34, ZNF350, ZNF354A, ZNF404, ZNF436, ZNF506, ZNF584, ZNF652, ZNF664, ZNF786, ZNF800, ZNF831, ZNHIT3, ZSWIM7, ZYX, ZZEF1
Column: 13059_2021_2334_MOESM3_ESM.xlsx-eQTL_DICE-Unnamed_3
Caption: set of 72 well-powered GWAS, including 14 for autoimmune diseases (11 unique disease types), **3**  Additional file 3 A table for all colocalization results

Genes (36): ACE, ARL14EP, ATG7, CALCOCO2, CDCA2, CFDP1, CFL1, CHDH, CHMP1A, DISP1, FADS3, FOLR3, GAS6, GPN3, HIVEP3, INPP4B, INTS5, ISYNA1, LATS2, LTBP4, MAP3K10, MFSD6, MRPL38, NCF1, NFE2L2, NUCB2, NUP160, POLD2, RABEP1, RHOC, SGCB, STX4, TGFB1, TTN, ZCCHC7, ZNF318
Column: 13059_2021_2334_MOESM3_ESM.xlsx-Non-immune-Unnamed_2
Caption: set of 72 well-powered GWAS, including 14 for autoimmune diseases (11 unique disease types), **3**  Additional file 3 A table for all colocalization results

Paper: PMC8082814 (part 2 of 2)
